Source: Rummagene, which extracts columns of genes from supplementary tables. Genes are given as human symbols even where the study used another organism, and not in the table's order.

Genes (1013): CEBPB, UBALD1, UBQLN2, AEBP2, CLMB, MT-ND4, RAC1, PHLDA3, CST3, GABARAPL2, CCNI, TMEM238L, PAFAH1B2, GTF3C5, EDC3, CAB39, CPEB3, LDAF1, MRPL23, COL7A1, PSMC3, GABBR1, RYBP, TSC22D3, NLGN2, AGPAT1, CDKN1B, RPS15, RGMB, DUSP10, ATP5MC2, EZR, TGFB1, B3GNT8, MRPL14, RAB6A, ARFIP2, EIF5A, TGFB1I1, NKIRAS2, PABIR2, SLAIN2, CDX2, DAP, C11orf24, ATF3, RTF1, UBXN1, TMEM219, RPIA, MORF4L1, CD44, NR1D1, TP53INP2, KBTBD2, CDK2AP2, SCD5, SGSM3, TK1, HSPA1B, ZFAND5, RPP25, SETD3, NME3, GAD1, CDC50A, ABHD14B, RGL3, C1orf159, TRIB3, SRSF2, ARK2N, TNFRSF12A, AKR1B15, PCSK9, INSIG1, C9orf78, LTB, MAX, TMEM150B, MSMO1, ZNF217, SDCBP, SCNN1A, HMGCS1, TBX6, DUSP5, NDUFV1, STXBP2, PIM1, ENTPD8, DAPK3, SERTAD3, TPM2, AREG, FAM50A, FOXA3, FBL, BCL2L1, MOB1B, MUC20, GPRC5A, NPC1L1, SLC29A2, SEC24A, OR10H1, TMUB2, AHR, SLC75A1, AIP, GAN, EIF4EBP1, TNF, H2BC18, SULT2B1, ADAMTS15, NECTIN4, OTUD3, TMEM238, RAB14, PDK4, TSPO, RPL8, MRGBP, RAB21, RPL35, ERRFI1, OTUD1, PPP1R15A, ERN2, BBC3, NPIPB3, ATXN2, NT5C, PITX1, VASP, PXDC1, KRT16, HS3ST1, PHF1, SYCE1L, GPS1, ARTN, IFI27L1, ARF1, SLCO1B3, TFG, RAB25, BIK, NFKBIA, SDHAF2, WIPF3, MPZL3, RLIM, SLC19A2, HNRNPR, PSAPL1, DNM1, POMZP3, AP2S1, SLC20A1, ME1, GCOM1, MZT2A, ASPHD1, PEMT, CENATAC, HBEGF, CRY2, CYP1A1, LAMP1, EIF3K, PRDX3, SYT8, YARS1, GPI, ATF6B, DEPP1, H2BC21, CMPK2, G0S2, COQ10B, CCN2, EDN2, PICALM, R3HDM4, PROSER2, RAB5A, CITED4, CCDC24, OGA, ID2, IGFBP3, MVD, ZMYM3, COX6B2, TINAGL1, MAMSTR, CD81, MOB2, WDR26, GZF1, ANKHD1, PSAT1, MT-ND3, HDHD3, ZFAND6, PAFAH1B3, ONECUT3, LMO7, TRPM5, RPL36, CBY1, MT-ND1, CORO7, RPS28, RAB12, LGALS9, WFDC2, MEX3C, PIH1D1, SCML1, RNF111, OLFM4, ZMAT3, QPCTL, CPEB4, RPS19BP1, DLK2, MEF2D, YOD1, YWHAG, RHEB, AFF4, NDUFS6, UGCG, TPGS1, HM13, TIMP1, ALDH1A3, PICK1, NCBP2AS2, GPN2, MT-ND4L, MIDN, NAA16, PCK1, YPEL3, TUFT1, BLOC1S1, LYPLA2, PCGF1, ZFP36L1, CDKN1C, MAP1LC3A, USP10, CACNB1, EEIG1, EFNA1, SLC35A1, SMIM35, STARD10, ADM, ACSL4, GALE, CLDN15, WEE1, SLC3A2, TNFSF12, CCDC9, CSNK2B, MTMR10, RUNX3, CTNND1, RBPMS, CERS5, REEP4, TNFRSF14, TNFRSF21, SECTM1, FBXL15, HMGB2, ZNHIT1, ATP1B1, JSRP1, SCAMP1, BCOR, KHDC4, HID1, DPYSL2, GIPR, C1QL1, CDC34, FAM107B, RAB9A, CBLC, EAF1, TSC22D2, RMND5A, WDR83OS, PHPT1, RPS16, PRSS22, SQLE, METRNL, GBE1, CHKA, TAP2, WASL, RPL18A, LMNA, LNX2, ARL6IP1, CTSD, FUT3, COTL1, ID3, C1orf198, ISYNA1, CDH24, SIGIRR, GNAZ, ONECUT2, SPIN4, BTG2, SHF, TPD52, CAMK2D, ARPC1A, SERPINE2, FOS, NAA10, TSPYL2, DRC10, GMDS, HEG1, RPS3, HNRNPK, NHLRC2, ZNF524, PDLIM1, DNAJC4, DUSP1, CA2, RALA, CLDN4, C6orf136, OXSR1, LTB4R, ARL8B, SHMT2, CDC25B, BROX, CCNG2, TOX3, SARAF, POLR2J, GLIS3, INAFM1, PPP1R18, MNT, NR4A1, ELAVL1, NRM, RHBDD2, GRB7, ARL5B, EBP, UBE2M, PATL1, PROC, XAB2, SHOC2, MMP24OS, FGFBP1, COA8, RBM15, RDH11, GADD45B, FHL2, TMEM91, FCHO1, NUAK2, ATP6AP2, PIP4P1, IGFBP1, BTG1, MCU, C17orf67, SIK1, RTL8C, STRN3, SPINT1, ALDOA, ISG15, TFF3, PABIR1, SLC9A1, RPL19, MT-CO2, LURAP1L, UBE2K, GPRC5C, RPS17, LY6E, AGPAT2, LMAN1, AURKC, RRAD, GNA15, UBE2G1, YJU2B, SNRK, EXD3, BRI3, MRPL28, TMEM134, AUP1, HMGCR, DSC2, ISOC2, TRIM54, RRBP1, FOXJ3, DCUN1D3, RALY, ABI3BP, TIPARP, VPS28, CDIPT, MBOAT7, IGFBP7, TMEM33, OSGIN2, HECA, CMTM3, SFN, CYP1B1, CBFB, RPS27A, DLGAP4, OASL, ZFP91, SGSH, MUC4, MXD1, RHPN1, C6orf141, UBAP2, ARHGDIG, GFPT1, LHFPL2, URAD, MICB, PLAUR, PHLDA2, RHOC, DDIT4, KDELR2, LSM4, CCDC85B, PABPN1, SLC25A29, RHPN2, PRMT2IP, SLC15A3, S100A14, H3-3B, CLIC1, OAZ1, HRAS, GPATCH3, CNOT9, CLK3, QTRT1, CCDC124, STX4, PRR13, FEM1B, TMUB1, ARFIP1, SLC7A5, CDC42EP5, UBXN11, RREB1, TMEM160, FBLIM1, ACTG1, SRGAP1, SNX16, CTDNEP1, MUC1, RAB1A, SPG21, FBP1, GATAD2B, SCD, ATAT1, CBX4, EVA1B, APRT, DPM3, THOC6, NPIPB5, MT-ATP8, S100A16, CLASRP, ATP5F1D, CATSPERB, MED11, ZNF548, NPIPB4, VEGFB, SRRM1, PPP3R1, GNAS, CXADR, LPCAT4, METTL26, PDE9A, SLC29A1, TBX3, TCF7L2, HLA-A, ENO2, LENG8, PMF1, BAG4, KDSR, ZNF358, CHCHD10, SNTB1, MAP1LC3B, UBTD1, PPP1R14A, ARRDC1, PRRC2C, HJURP, TMEM248, H1-10, MLPH, RASSF7, CELF1, TAX1BP3, RNF186, NFIL3, RPL13A, MARK4, GUK1, AQP5, PPP1R14B, ETS2, PTP4A1, ZFPM1, PCBP4, SLC1A5, NAPEPLD, NFE2L2, VPS9D1, SAMD1, CENPT, ZFAND2B, PCBP2, RPS5, TAB2, FAM89B, CHAC1, RABAC1, TGFBI, ENKD1, PRKCG, PALM3, PABPC1, FXYD5, EOLA2, MRPS35, MEF2C, C5orf15, ZYX, CCNC, UCN, MICOS13, PPP1R3B, HES4, DUSP6, ANGPTL8, MDH2, ABHD11, FA2H, SCAND1, SERTAD2, CNN2, MYADM, TPBG, HSBP1L1, CUTA, CPNE7, RBCK1, SUMO4, NDEL1, PLEKHO1, PAN3, KCNK5, TNFRSF11A, JMJD6, HNRNPC, UBE2A, DDX39A, ADAP1, UBOX5, HLA-B, ZRSR2, STX10, POLR2I, TMEM208, BAD, SH3RF1, CARD19, RRAGC, ATP6V1G1, RAB2A, RCOR1, UBAC2, KIF12, RAP2C, TAF10, RHOD, RANBP9, MICA, ZNRF1, GSTP1, HINFP, SBDS, AMN, FOXO3, GRPEL2, HIGD2A, DENND6A, SNRPB, PLOD2, CAMK2N1, SELENOH, PRDM1, NFIB, RRAS2, MOGAT3, CYSRT1, GNB1, RAD9A, CHCHD5, RFNG, SEMA3B, KRT17, RPS26, DPM2, CEP131, KRT18, NOXA1, TJAP1, HCFC1R1, EHD2, ISY1, PFDN6, NR1D2, FGF19, TMEM234, SPPL3, NHERF2, ZNF579, JPT1, DHRS4L2, PTPN12, SDCBP2, SYNE4, ARL6IP4, PFN1, PLA2G15, PHLDA1, SREBF1, HSPA1A, SIRT6, LAMTOR4, RPL3, CKB, CXXC5, PGGHG, ATG9B, RPL18, SLC25A25, TMBIM1, DDIT3, PERM1, FAAP20, SMIM1, IFRD1, FEM1C, PERP, DHCR7, NOCT, NKRF, ZNF581, RNF11, S100A11, BCL10, PTGES3, PLLP, NRBP2, BABAM2, RTN3, BBLN, SLC2A1, CHMP4B, MARCKSL1, MZT2B, IDI1, IL3RA, KLF3, RAD21, STXBP1, GRAMD1A, TM6SF2, ELOVL1, RGS11, KRT10, STARD4, FPGS, PLK3, RAD23B, LRRC69, GMPPA, ANO9, SMAD7, NPTN, SLC35A3, NECAB3, IER2, SLC17A9, IRF6, ELF3, TMEM74B, FKBP1B, PIM3, PLPP2, ZDHHC18, BCL3, CABLES2, CA9, HPCAL1, PRSS3, BCL6, FAU, MMP14, FSCN1, TLDC2, WBP2, ST3GAL4, SH3BGRL2, WSB1, DGKE, RPL37A, MSRA, MT-ND5, SLC16A1, PPDPF, LUC7L, BABAM1, RAB3IL1, NLRC5, LSMEM1, BAIAP2L2, TSKU, TRAPPC6B, IRF1, ANKRD37, SMTN, TMEM141, DUSP4, CLDN9, YWHAZ, ANKRD22, PRPS2, SMIM3, KLC1, CARS1, FADS3, COMTD1, TPRA1, UBE2B, VKORC1, PSMA1, JUND, TNFRSF1A, RHOG, SMIM15, TBL1XR1, LRFN4, E2F3, FAM227A, CLIC3, ECH1, PLCXD1, PLEKHH3, ANAPC11, MDM4, DCAF15, PMPCA, RPS2, ZSWIM6, GPX1, ACBD3, NENF, FOXA2, TNS4, VDAC1, PPP1R14C, STK39, PMP22, TMEM120B, DLG4, SKIL, COL16A1, RPS19, NPDC1, ELOVL5, GDF15, RAB13, RPL28, GOLT1A, PCOLCE, GPCPD1, LMNTD2, TARDBP, TNFSF9, PAK2, MAPRE3, RPS9, CDK17, PARD6B, PCSK4, RPL13, SLC34A2, BCKDK, MAPK3, FBXL12, UBQLN1, IRF7, GNB2, MLF2, CPNE1, PHF23, SIPA1, KCTD5, GATA6, TIMM17B, KLF5, PDE12, KISS1R, ARPC4, INO80C, EMP2, SET, ARL16, CLDN12, KMT5C, KCNN4, ZFP36L2, HDGFL2, RTN4R, EREG, SEMA7A, BHLHE40, ELOB, TIMP2, RNF39, ZFP36, PDLIM4, SHPK, FTL, MT-CYB, CXCL2, SQOR, RAB5C, KLK1, CRACR2B, KPNA5, LY75, NDUFB10, RNF126, WFS1, H1-0, HERPUD1, FAM174C, CPEB2, ABTB1, MX1, NELFA, UPK3A, LRRC42, MUC12, MAP2K1, MTHFD2, ORMDL3, ATP6V1A, ARHGAP30, OVOL1, UBE2H, NUTF2, NDUFA13, UBALD2, KLF4, MT-ND2, LGMN, ARFRP1, MAFF, ATF7, TMEM41B, TEAD2, PER1, H1-3, STYX, PLA2G3, CEACAM5, COPE, GABRP, ARPC5L, TIMM13, SUDS3, PEDS1, RPL7A, MAPK9, STX6, PBXIP1, ZMYND19, DDAH2, EPOR, ABHD17C, SNRPN, RPLP1, C3orf52, PLBD2, NOTCH3, GRINA, TSC22D1, FBXO46, TGIF2, SEC61A1, ROBO3, SIRT1, JUNB, LOXL4, RRAGD, CDKN1A, RNF168, NDUFB8, TVP23C, VAMP2, PGP, MYO6, CDX1, RARRES1, ARL4C, PCGF2, USP12, MTPN, PDAP1, ISM2, HILPDA, HES5, HSD17B7, NUDT4, SAT2, VIPR1, GOLPH3, TUBB, H2BC9, TPP1, MT-ATP6, NDUFA11, SMOC1, GTF2A1, SEC24B, NTN4, NICOL1, NPIPB15, PPP2CA, LPAR5, TMEM191B, CACUL1, HTR1D, CDK16, KISS1, MT-CO3, ZFAND3, SEC24D, FUT1, CCDC91, VPS37D, IER3, JUN, EPS8L1, PIDD1, CA12, MYZAP, SETD1B, PARL, RBM27, LDLR, TMED7, POU2F1, MB21D2, MRPS6, KDELR1, TAPBP
Column: ppat.1008851.s008.xlsx-up_hs_sig_0_05-GeneSymbol
Caption: up or down, a trend observed for all E. coli pathotypes or strains assessed (**S1**)  Set of Up-regulated and Down-regulated genes in HIEs.The excel sheets lists all the different genes that are up- or down-regulated in HIEs to bacterial infection across four segments of intestine and from three patients.(XLSX)  Click here for additional data file

Genes (5): HBEGF, AREG, TSC22D3, CYP1A1, PIM1
Column: ppat.1008851.s008.xlsx-UP_HS_genes_overlap-Common_to_all

Genes (93): PDLIM4, PPP3R1, SUDS3, MAP1LC3B, ERRFI1, GFPT1, CDC34, ATF3, YOD1, PABPN1, SCAND1, JUN, BRI3, RPP25, DGKE, KLF5, HSPA1B, HECA, C17orf67, PCBP2, MXD1, CHCHD10, HMGB2, PATL1, PARD6B, NR1D1, ZYX, CEBPB, ADM, TPD52, JUNB, MAPRE3, PTP4A1, ELAVL1, SLC1A5, ASPHD1, RPS28, TNFSF9, FGFBP1, ZFP36L1, RRAD, GDF15, RAB12, GRINA, MEF2C, LURAP1L, TSC22D1, DUSP5, PICALM, TIPARP, CDC42EP5, UGCG, UBALD2, RAB5A, STARD10, MUC1, EREG, UBE2B, AGPAT2, HES4, NICOL1, CD81, ZFP36, DDIT4, CBX4, SLC20A1, SULT2B1, PPP1R15A, SERTAD2, CTSD, WEE1, CSNK2B, CBLC, BBLN, PARL, SEC24B, MYZAP, RNF126, NPIPB15, MRPL23, ATP5F1D, ZNF524, SLC2A1, MZT2B, MB21D2, MT-ATP6, PIM3, EDN2, TUFT1, MT-CYB, OVOL1, H1-10, SEC24A
Column: ppat.1008851.s008.xlsx-UP_HS_genes_overlap-Common_to_Duodenum_Jejunum_and_Colon

Genes (54): IRF7, KLK1, RPS9, NENF, RPL36, LMAN1, RAB5C, LAMP1, RPL18, HRAS, LSM4, HCFC1R1, LGALS9, RGMB, NHERF2, ATP6V1A, CDX2, TSPO, FAM50A, ARL4C, RPS19, MT-ND3, ECH1, PMP22, RPL28, TMEM160, HDGFL2, PCBP4, MZT2A, MT-CO3, GOLT1A, BCL2L1, GMDS, ALDOA, TM6SF2, PABIR2, MUC12, MRPL28, RPL13, TIMM17B, PHLDA3, CA9, CTDNEP1, MT-CO2, MT-ND4, COPE, ENO2, SAT2, C6orf136, STX10, CITED4, BAD, NME3, UBXN1
Column: ppat.1008851.s008.xlsx-UP_HS_genes_overlap-Common_to_Duodenum_and_Colon

Genes (172): EFNA1, GRPEL2, TBX3, TSPYL2, PLAUR, CDKN1A, CERS5, ZRSR2, CCNC, MAP1LC3A, H1-0, ATXN2, VKORC1, TVP23C, YPEL3, TMEM141, SEMA7A, INAFM1, MTPN, TGFB1, SREBF1, PPP1R18, R3HDM4, H2BC9, PER1, DUSP6, ABHD17C, VASP, NUDT4, GNAZ, PMF1, SLC3A2, SYCE1L, EDC3, CORO7, SDCBP2, TRAPPC6B, BCL3, ID3, IDI1, NDEL1, LNX2, PRRC2C, KCNK5, ADAP1, ETS2, SH3RF1, KRT16, CPEB4, FOS, BCKDK, ELOVL5, FOXA3, PSAPL1, SKIL, TINAGL1, TMBIM1, OXSR1, SNRPN, NT5C, UBQLN2, DCAF15, TNFRSF21, MMP24OS, KRT17, CDC25B, RAB21, CLDN4, DUSP1, METRNL, TGFB1I1, ALDH1A3, STYX, RRAGC, TSKU, SMAD7, FEM1B, VIPR1, TMEM238L, MSMO1, SPPL3, MBOAT7, HPCAL1, KISS1R, GAN, TMEM150B, ISY1, SQLE, MICA, CBFB, ENKD1, JUND, PIP4P1, EEIG1, IER2, TIMP2, ONECUT2, BHLHE40, CDC50A, BIK, TMED7, RAB14, CLIC3, BABAM1, RHPN2, TPRA1, AEBP2, PEDS1, VAMP2, GRB7, CKB, ARL8B, SIK1, BAG4, FUT1, RBPMS, SERTAD3, H3-3B, ELF3, YWHAG, CARD19, MCU, NELFA, SEC24D, FHL2, DDIT3, ABI3BP, MPZL3, TMEM74B, FKBP1B, CCNG2, TMEM41B, TSC22D2, HEG1, LAMTOR4, OTUD3, SIRT6, DUSP4, MTMR10, LDLR, TPP1, SEC61A1, PRSS22, PPP1R14B, CDKN1C, PHF1, B3GNT8, PXDC1, UBALD1, BAIAP2L2, DHCR7, SYT8, TAPBP, INSIG1, ACBD3, ZFAND2B, CPEB3, ZNF217, TBL1XR1, TMUB1, RCOR1, RREB1, CDK17, GAD1, LHFPL2, RTF1, GOLPH3, ARPC4, GATAD2B, TNFRSF1A, VEGFB, NECTIN4
Column: ppat.1008851.s008.xlsx-UP_HS_genes_overlap-Common_to_Duodenum_and_Jejunum

Genes (24): TAF10, HS3ST1, RALY, CLIC1, ZFP91, UBE2M, TOX3, ARF1, USP10, OAZ1, LYPLA2, HSPA1A, ZFAND5, ARL6IP1, CAMK2D, HLA-A, MAFF, PLPP2, PPDPF, UBQLN1, IER3, CHAC1, ARL5B, MTHFD2
Column: ppat.1008851.s008.xlsx-UP_HS_genes_overlap-Common_to_Jejunum_and_Colon

Genes (338): NPC1L1, FAM89B, S100A16, NDUFB8, SIRT1, MT-ND2, RTN4R, ZSWIM6, PCOLCE, PIDD1, ZNF581, SUMO4, ZNF358, NRM, RFNG, CBY1, SPINT1, CCDC24, PLEKHH3, TMEM134, PCGF1, C1QL1, WFS1, PGGHG, SLC25A25, TAP2, SLC34A2, HES5, ZNF579, CEP131, DEPP1, ARFRP1, VPS28, ARHGDIG, MT-ND4L, GLIS3, NLRC5, GTF2A1, ARRDC1, KCTD5, DLGAP4, SRRM1, PCSK4, ABHD11, CLASRP, GALE, PMPCA, MUC20, LOXL4, NFIL3, PEMT, RNF39, TPBG, PHF23, TMEM120B, GPCPD1, GPRC5C, MT-ATP8, HINFP, FSCN1, MED11, DPYSL2, TRIB3, TMEM219, TMUB2, PDE9A, SLC25A29, POLR2I, WBP2, MMP14, ERN2, RGL3, MIDN, CNOT9, HTR1D, XAB2, CLDN9, RRBP1, SLC17A9, NAA16, SLC9A1, PPP1R14A, GPN2, EOLA2, NKRF, TJAP1, FOXO3, CLDN15, SCD, TPM2, MARK4, CRY2, KLC1, CNN2, FAAP20, NLGN2, PTPN12, RAP2C, COL7A1, EPS8L1, NDUFV1, ISG15, BLOC1S1, DDAH2, TMEM234, STX4, C1orf159, E2F3, ELOVL1, NKIRAS2, SLC75A1, SEMA3B, RUNX3, GTF3C5, CRACR2B, SCML1, CMPK2, IFRD1, GPRC5A, KRT10, ATAT1, NECAB3, FADS3, LRFN4, URAD, PSMA1, H2BC21, ATF6B, MT-ND5, KPNA5, GNA15, SMIM35, CLK3, PLA2G3, CMTM3, NPIPB5, TBX6, HMGCR, RAB3IL1, DPM3, DNAJC4, RTL8C, MUC4, TGIF2, NUAK2, LPAR5, LENG8, NDUFA11, KIF12, ZMYM3, SCNN1A, GABRP, SGSM3, SMTN, FAM227A, RGS11, YJU2B, LTB4R, CYSRT1, PALM3, TLDC2, ATG9B, THOC6, CDK2AP2, MAMSTR, NDUFA13, PPP1R14C, CATSPERB, STXBP1, MAPK3, KISS1, DNM1, ABTB1, CPNE1, HMGCS1, EXD3, SARAF, NPIPB3, GABBR1, MYADM, C11orf24, KLF4, TK1, H2BC18, PLCXD1, ZFPM1, ZDHHC18, DLK2, FPGS, PDE12, RASSF7, DENND6A, NRBP2, ISYNA1, TNFRSF14, NOXA1, SHPK, ENTPD8, UBTD1, MVD, TRPM5, IGFBP3, VPS37D, FOXA2, PCSK9, UBOX5, RHBDD2, ANKRD22, DAPK3, CACNB1, TP53INP2, SRGAP1, FBLIM1, NPDC1, MT-ND1, SETD1B, TEAD2, SMIM1, ARL6IP4, LRRC69, PLA2G15, SIGIRR, PITX1, GZF1, IFI27L1, HID1, ANKHD1, DRC10, ROBO3, ZFP36L2, PBXIP1, ANKRD37, LSMEM1, AUP1, KMT5C, COL16A1, MICB, OGA, FBXL12, EVA1B, LUC7L, KCNN4, LPCAT4, CDK16, NOTCH3, RBCK1, GIPR, LMNTD2, MOGAT3, DLG4, SGSH, OR10H1, SCD5, H1-3, PLEKHO1, FA2H, CENATAC, GPATCH3, CABLES2, OASL, RPS17, PROC, SIPA1, BCOR, MNT, STARD4, CPNE7, PERM1, ANO9, TNS4, ACTG1, PHPT1, STXBP2, CHKA, PROSER2, JMJD6, EPOR, ANGPTL8, AGPAT1, CCDC9, RAD9A, ZMYND19, UBAP2, SLC19A2, PAN3, FUT3, PCGF2, ADAMTS15, RPIA, PLBD2, SAMD1, CYP1B1, TAX1BP3, RNF168, KBTBD2, TNFSF12, C1orf198, GMPPA, ORMDL3, SDHAF2, COX6B2, LMNA, RHPN1, CCDC85B, EHD2, IGFBP7, ACSL4, IL3RA, ARHGAP30, DDX39A, ONECUT3, AMN, PRMT2IP, CA12, RHOC, VPS9D1, CAMK2N1, CENPT, ZNRF1, C6orf141, RHOG, CPEB2, FCHO1, MLPH, REEP4, MX1, HDHD3, PICK1, CDH24, NPIPB4, SLC15A3, PRKCG, HSD17B7, WSB1, SLC29A2, JSRP1, UBXN11, POMZP3
Column: ppat.1008851.s008.xlsx-UP_HS_genes_overlap-Unique_to_Duodenum

Genes (219): DHRS4L2, TUBB, RPL8, ATP6V1G1, QTRT1, GNB2, RAD23B, LY6E, SH3BGRL2, MICOS13, SQOR, RPL18A, PSMC3, GPS1, SLCO1B3, PIH1D1, EMP2, SHMT2, TNFRSF12A, YWHAZ, PGP, PHLDA2, HNRNPK, NTN4, MRPL14, KDELR2, PRDX3, NAA10, RAB2A, UBE2K, HNRNPR, ANAPC11, RANBP9, ZFAND6, GSTP1, PFN1, PLOD2, S100A14, RAB9A, SMIM15, RRAS2, RPLP1, KRT18, METTL26, SDCBP, PFDN6, NFE2L2, RPS16, DSC2, SRSF2, TARDBP, TGFBI, RAB1A, CD44, MYO6, PRDM1, NFIB, MDH2, MARCKSL1, FAU, SPIN4, IRF1, PLLP, LRRC42, S100A11, TMEM238, ST3GAL4, SETD3, ARPC5L, ARFIP2, KDELR1, FBXL15, CDKN1B, RAB6A, COTL1, ZNHIT1, ARPC1A, OLFM4, RPL7A, HM13, GUK1, CCN2, HNRNPC, WDR83OS, HSBP1L1, RPL19, GABARAPL2, LGMN, SELENOH, EIF5A, GBE1, VDAC1, COA8, FXYD5, RABAC1, TAB2, PABPC1, NCBP2AS2, SERPINE2, CXXC5, STK39, GPI, FBP1, CCDC124, CCDC91, C9orf78, FTL, ARTN, RAB13, KHDC4, FGF19, RAC1, NOCT, TIMP1, ID2, TIMM13, EIF3K, BBC3, MRPS35, NPTN, APRT, ISOC2, RHEB, G0S2, NAPEPLD, RPS27A, GATA6, TFG, FBL, HLA-B, RALA, COMTD1, AP2S1, GCOM1, GNAS, TNFRSF11A, HIGD2A, SLC16A1, MAP2K1, PTGES3, TNF, RPS2, CUTA, ME1, SLC7A5, CA2, RPL37A, MLF2, CAB39, MORF4L1, SLC35A1, DAP, NFKBIA, BABAM2, TFF3, RPS5, CHMP4B, NDUFB10, GNB1, RPL13A, PDLIM1, TMEM248, PAFAH1B3, ELOB, HJURP, RTN3, PERP, TMEM208, DPM2, POLR2J, ATP5MC2, CDX1, PRSS3, GADD45B, RHOD, RPS19BP1, JPT1, MRPS6, NUTF2, PRR13, ATP6AP2, RPS3, NDUFS6, RPS15, TMEM33, EIF4EBP1, SET, SFN, RPL3, SMIM3, MSRA, IGFBP1, AKR1B15, PPP2CA, ARFIP1, UBE2A, SPG21, OTUD1, CST3, RPS26, CXCL2, PLK3, CEACAM5, SBDS, PSAT1, MAX, ATP1B1, RARRES1, CLDN12, PHLDA1, RPL35, PDAP1, BTG1, CCNI, EBP, RAB25, CDIPT, RBM27, FAM174C
Column: ppat.1008851.s008.xlsx-UP_HS_genes_overlap-Unique_to_Colon

Genes (106): INO80C, KLF3, WASL, CACUL1, FOXJ3, POU2F1, SYNE4, LTB, BTG2, PAK2, MDM4, ISM2, LY75, UBE2G1, ZNF548, UBAC2, SLAIN2, RDH11, OSGIN2, ARL16, MRGBP, RLIM, RAD21, HILPDA, USP12, NR4A1, SCAMP1, TMEM91, COQ10B, MEF2D, AFF4, HERPUD1, PAFAH1B2, SLC29A1, ARK2N, CXADR, MOB2, CLMB, KDSR, WFDC2, SLC35A3, TPGS1, SNTB1, MEX3C, BCL6, RYBP, SNRK, C5orf15, SNX16, RNF186, NHLRC2, CARS1, RNF11, FBXO46, YARS1, CTNND1, ZFAND3, EZR, GRAMD1A, SHOC2, QPCTL, AQP5, PABIR1, CELF1, FEM1C, MOB1B, MAPK9, DUSP10, TCF7L2, STRN3, SHF, ABHD14B, UCN, RNF111, BCL10, ZMAT3, AURKC, CHCHD5, SECTM1, AIP, SMOC1, RRAGD, TMEM191B, FAM107B, WIPF3, LMO7, WDR26, PRPS2, EAF1, TRIM54, BROX, RBM15, DCUN1D3, PPP1R3B, STX6, ATF7, NR1D2, AHR, UBE2H, IRF6, RMND5A, UPK3A, SNRPB, GPX1, C3orf52, LDAF1
Column: ppat.1008851.s008.xlsx-UP_HS_genes_overlap-Unique_to_Jejunum

Genes (1241): SDC4, TRAF3IP2, AZGP1, TRPT1, SLMAP, CXCL3, COX6B2, PBX4, S100A3, LDAF1, ANP32E, CHML, CRY2, ATP6V1G1, ARID3B, L3MBTL3, PER1, CLDN4, YY1AP1, SHF, TMED7, DRC10, CALCOCO1, PPP2CA, MICB, PRXL2C, EEIG1, REL, CBX4, DDX47, IRF6, NICOL1, GFPT1, SLC17A9, SYT8, TEX29, ADNP2, COPE, PARL, CTNND1, MAX, REC8, HSPA1B, HMGCR, SUZ12, SLK, E2F3, HS3ST1, INAFM1, LUC7L, PRR13, ADCY4, ELAVL1, ADAMTS15, SLC6A7, TCEA2, EOLA2, SPRED1, SPPL3, LSM8, GRAMD1A, AHR, RNF103-CHMP3, ATG9B, SPIN4, CREB5, ZHX2, C2CD4B, PML, MBNL2, MT-ND1, HLA-G, DUSP10, TNFSF9, MST1, MT-CO2, HS2ST1, ATF4, RPS6KB1, DIAPH2, NAT14, RBM17, H2BC18, GCKR, COL9A2, USP10, TMEM41B, TJAP1, CDK17, HES4, AREG, MTMR11, EIF4G3, FXYD5, SOD2, YOD1, RRAS2, MT3, SKIL, STC2, RAPH1, PTTG1IP, PLK3, ACTG1, SEC24B, SCNN1A, RSRC2, TCEA1, SRSF2, FOXN3, ARFGAP3, MED11, SAP30BP, IL32, SLC35A3, LPAR6, PHLDB2, PNPLA2, GADD45B, MZT2B, PPP1R14B, UBAC2, TVP23B, OAZ1, MRPL55, BPGM, RAB5C, RNF126, MT-ATP8, RAD9A, C11orf96, PHKG2, LDLR, PLEKHA4, COL16A1, MYL6B, USP14, COQ10B, CPEB4, SEMA7A, STX4, PGCKA1, ETV6, SOS1, WNT7B, CDKN2D, CARS1, KMT2A, TNF, NUCB1, TRAF6, CNOT8, NFKBIE, TNNI2, TMEM248, RUNX1, NKIRAS2, PTP4A1, PERM1, ST3GAL4, CCDC88B, EREG, ZNF524, NOS2, PATL1, RAB9A, SLC7A5, PLEK2, AARS1, B4GALT1, GGT7, NFKB2, LAMTOR3, UCKL1, NUAK2, SH2B3, NOL4L, IRF7, NFIL3, EGFL7, SEC24D, OASL, PELI2, ATF6B, SLC20A1, DGKE, MT-CO3, YJU2B, CLIP4, CRIM1, TBC1D10A, VEGFB, HEG1, SYCE1L, DUSP1, PLBD2, SIRT6, OSER1, EPS8, GOLPH3, USP12, NUP58, KCMF1, ISYNA1, TNFAIP6, MRPL23, MLXIPL, FBXW7, SMG7, TPRA1, MEF2D, NDRG4, ID3, MZT2A, STAU1, VEZF1, BTG2, METRNL, SLC44A4, SIRT7, MEF2C, PPP1R15B, CGAS, STRN3, ETS2, VMP1, BAG4, NEDD4L, PORCN, STOM, SLC19A2, PNRC1, RRAGC, NR1D2, RBM5, CLDN12, IER5L, CNKSR1, MAPK1IP1L, MRPS6, SREBF1, CORO1A, MYZAP, RTL8A, ELF3, TGIF2, LYPD5, H2BC21, AIP, GTPBP2, MTHFD2, MEX3C, RAP2C, IL12RB1, INPP1, SLC6A12, PMAIP1, WASL, IL22RA1, SYNGR3, SLC29A2, RYBP, EPS8L3, LRRFIP2, SEMA4B, NECAP2, HSD17B12, VASP, PCK1, DYNLT2, ITPKC, TMEM175, RPS28, CEP131, MUC17, CDKN1C, ZBTB21, HTR1D, PARP6, TRIM15, UBAP2, ACSL3, GIPR, WTAP, CACNB1, SARAF, IFNGR2, GABARAPL1, ACD, NCK1, ERRFI1, SPINT1, GSKIP, ENTPD8, ZFP91, ROBO1, ZBTB43, AEBP2, CYP4F12, SH3BP2, C11orf68, DDX19B, ZNF394, SKAP2, PLA2G3, OVOL1, GAN, TSPYL2, SOCS3, EZH2, SIAH1, DNM1, SPRY4, ST3GAL5, SYVN1, IL1B, KISS1, ANKRD37, RBM7, PTBP3, KLF4, FUT3, SLC16A1, SPTSSA, YPEL3, MB21D2, MT-ND3, CCL2, TIPARP, DCUN1D3, CERS5, KDM6B, RAB1A, RALGDS, AFF4, WNT4, CCL22, UBALD2, ATF3, CPT1A, NUDT4, C6orf141, FRMD3, KRT16, GRHL1, GBP1, SIPA1, TIMP2, ROBO3, KIAA1217, BTG1, AXIN2, IL17C, H1-10, RAB21, USF1, INSIG1, CD40, JAZF1, KRAS, PRRC2C, SDHD, GLUL, RBM15, TNIP1, CEACAM1, COL1A1, ANKHD1, MAP3K8, PPP1R12A, PPDPF, NRM, HES5, MMD, MT-CYB, PAFAH1B3, NPIPB15, GPI, IGFBP3, HAPLN3, MSANTD3, MOB2, RAB11B, HCN3, GCH1, CDX2, SLC34A2, BATF2, SCAMP1, NPIPB12, UBXN11, ACOX1, CCNG2, TMEM135, FTSJ1, ADRA1D, DDIT3, RLIM, HMGCS1, PLOD2, FBLIM1, BST2, PAWR, DUSP8, ZBTB25, RBM6, TMPRSS5, MVD, LMNTD2, FOXA2, MT-ND2, IER3IP1, KRT10, MCU, SF3B2, SHC2, BNIP3L, GCGR, ATAT1, HSF1, RARRES2, AUP1, YBX2, TRAFD1, FBXO32, C17orf67, MT-CO1, AKAP17A, FAM241A, NELFA, HECA, NFATC2, SMOX, GADD45G, CXCL2, S100A5, RAD23B, DUOXA2, GPCPD1, TPD52, DTX2, FBXL12, PAN3, RGL3, ARIH1, TPGS1, JPT1, MATR3, VPS28, BACH1, RNF186, BCL3, BCL6, STARD4, UBQLN1, ZC3H12C, KDELR2, RARRES1, PELI1, STRIP2, MUC20, EAF1, CSF2, BIRC3, CPEB3, GDF15, SCAND1, RELB, LMNA, PPP1R15A, DCP1A, BMF, LGALS9, TNFSF14, SERTAD2, TOP1, EBP, CEP72, OGFRL1, HSPA6, HILPDA, SEC24A, POU2F3, RNF145, CLDN6, GNAS, TSC22D3, TIMM17B, ONECUT2, ISY1, BAD, CCNL1, PLCXD1, KRT17, NHLRC2, RBM4, ZNF639, TGFBI, NR1H2, YIPF4, FAM117B, AGPAT2, PDAP1, STYX, HDGF, TCF7L1, CNN2, RBPJ, PDLIM1, STYK1, HCFC1R1, NFE2L2, CHMP2B, VEGFA, C3, AUH, DLK2, AFTPH, CSF1, RNF39, PRR14, NMB, ZFP36L1, TMBIM1, BDKRB1, UNC119, SAV1, ANKRD9, MAPK3, SPRED2, NLGN2, BARX2, OTUB1, CDK2AP2, DEDD2, BTG3, SERINC2, PABIR1, HNRNPDL, SMIM35, PFDN2, FEM1B, CKB, CA12, MX1, ISG15, NOD2, ATP10B, IFRD1, SMURF2, KIAA1191, PER3, WAC, HIVEP1, LOXL4, INO80C, ARL6IP1, CEACAM5, KMT5C, HMGB2, CD164, PRPS2, DRD1, DCAF15, SAXO4, EFEMP2, FHL2, DDX39A, CATSPERB, TAPBP, POU2F1, RNF223, NUB1, TNFAIP3, RPS6KA5, ABHD3, CFAP91, DAPK3, CTTNBP2NL, SULT2B1, HSBP1L1, TNFAIP8, IL1A, TNS4, SLC25A25, SLFN11, KHDC4, BAIAP2L2, TMEM217, STXBP2, RAB26, POLR1H, JUND, FKBP1B, PMF1, CTH, CXCR4, SRSF11, ERLN, CYP1B1, FLOT1, NINJ1, ANO9, CCNC, ARHGAP17, CXADR, FAM107B, NRSN2, PPP1R14C, SERPINE1, SLC25A29, ACSS2, VKORC1, IER3, RCAN1, MED30, ETV7, EID3, DHCR7, FGF19, BCL10, EDC3, EDN2, ACHE, MIDN, ANKRD10, PABIR2, SERPINA3, GEM, RILPL2, ADM, RNF111, MAPRE3, VAPA, RALY, UBE2B, TMUB1, CDKN2A, TBC1D3L, GK, MUC13, KCNK5, CDA, GRB7, CXCL8, GRINA, MAFF, TMEM150B, MED15, PMP22, IMPA1, IMMP2L, PROSER2, KPNA4, RHBDF1, HSPA1A, HERPUD1, ZNF217, PARD6B, AP1AR, NFKB1, TMCC3, RBCK1, MSMO1, ICAM1, E4F1, MYO15B, EFCAB14, PDE9A, ALOX15B, RAC1, MTMR10, KCNN4, VAMP2, WSB1, GFPT2, RHEB, H1-0, TMEM234, BRI3, RCOR1, CCDC85B, SIN3A, TAT, SERTAD3, WEE1, GTPBP1, ARL8B, RRAD, GLO1, GNAZ, CCDC146, CDC34, CARD19, SMAD7, ARHGAP42, NFKBIA, TAB2, SH2D3A, HBEGF, C1QL1, SNCG, MXI1, SLC25A22, CABLES2, TVP23C, CHAC1, FADS3, TC2N, RUNX3, NR4A1, REG4, CYSRT1, JUN, DLL4, MDM4, TNFAIP2, BHLHE41, CDC50A, NEURL3, BAZ1A, NOTCH3, HYCC2, TFG, SERPINE2, RTN4R, RBP3, NFKBIZ, MT-ND4L, LENG8, ANKRD50, LNX2, PHLDA1, ALKBH7, C12orf75, GATAD2B, NPIPB4, CDX1, SGSH, LAMTOR4, PIM3, SLC75A1, PLAU, ARHGAP27, DEPP1, CCDC9, FSCN1, SWAP70, MUC1, TPPP3, C5orf15, CLCF1, ZFAND2B, CYTH2, CDK2, BHLHE40, CDC25B, UBQLN2, SFN, MUC12, TNFRSF11A, MAPK6, SCARB2, LIF, CCL20, PTGS2, CHMP4B, PCSK4, TIFA, CRTC2, IRAK2, XAB2, AGFG1, MT-ND5, PITX1, RAD21, ZFP36, IDI1, FGD2, FOXJ3, OPTN, KBTBD2, CDV3, CYLD, ENO2, GAD1, DDIT4, TNFRSF21, NHERF2, IL1RN, PCGF2, UGCG, ARID5A, TPM2, JUP, ATXN2, IL20, SDE2, CHMP1B, IER5, GRPEL2, PLLP, NFATC4, BABAM1, HLA-B, CGN, TRIQK, DUSP6, GNA15, CDH24, R3HDM4, OTUD3, HPCAL1, CAMK2D, PGGHG, RTL8C, MNT, SHISA4, TMEM39A, PLAUR, ARPC4, SMN1, TUFT1, FADS1, TMEM238L, COL7A1, KDELR1, EFNA1, PCYT2, CENPT, RHOG, ZMYM5, DVL3, NRARP, LMAN1, SQLE, ABHD17C, TRIB3, POU6F1, WBP2, SRRM1, PPP3R1, CAMK2N1, RAP1GAP, RAB24, RAB14, ETV3, TOX3, CITED4, CX3CL1, SLC2A1, SMAD2, SMNDC1, KLF3, ZNF207, SNX16, ABI3BP, ARRDC1, ZNF460, FTL, PRMT2IP, ZFAND5, PRSS3, ABCC5, PLEKHH3, YWHAZ, HAUS5, LHFPL2, GTF3C5, CXCL1, ATG16L2, SIGIRR, HNRNPD, RIOK3, G0S2, PSIP1, SHOC2, SUDS3, CTDNEP1, STXBP1, EIF1, MXD1, SELENOK, FOS, DLGAP4, TMPRSS2, PDLIM4, CSF3, SH3RF1, IL36G, H3-3B, FSTL3, ZMYM2, PBXIP1, ADGRF1, SCML1, TRIP10, UPP1, CD83, DNAJC4, BNIP3, BCL2L12, SECTM1, CST3, FOXO1, PPP1R18, SIK1, NECTIN4, IZUMO4, ZC3H12A, RAB8B, HDGFL2, ID2, LRRC32, CPD, GATA6, EPHA2, ATP1B1, GPRC5C, SLC25A45, ERBIN, NAV1, NPR1, RNF11, LYN, ACBD3, CCNI, FOXO3, HIF1A, ZRSR2, ZFAND6, CELF1, TSC22D2, HNRNPC, PCBP2, CEBPB, PXDC1, JCAD, VIPR1, ALCAM, OR10H1, TM6SF2, ALDH1A3, ACSL4, GABBR1, PEMT, NR1D1, AKAP8L, UBALD1, ATXN7, UBXN1, CLK3, CIB1, SREK1IP1, ETS1, TRAPPC6B, MYADM, LMBR1, CACUL1, MT-ND4, LPIN1, MAP1LC3B, NPIPB3, CLK1, BAIAP2L1, ELOVL1, RTF1, RAI14, SIRT2, TICAM1, PRDM1, HNRNPA3, PCSK9, GOLM2, FOSL1, ZFC3H1, MAP1LC3A, IRF1, FOXA3, SLC1A5, PCGF1, NT5C, ARL5B, KLK1, QTRT1, WIPF3, IDS, BSG, CDKN1A, AHRR, TPP1, WDR26, C1orf159, STAT5A, PPP1R14D, PEDS1, TNNT1, IRF9, NPIPB11, URAD, PPP4R2, AMY2B, RHOV, LSMEM1, HIGD2A, MEF2A, SMIM5, ISG20, HSD17B7, NCOA7, NFKBIB, ABHD11, ARHGEF35, GCOM1, AMN, ARRDC3, CYP1A1, CLASRP, SLC3A2, FAM50A, GNG12, PHF1, MXD3, RIPK2, RGMB, CDC42EP2, TRIM54, ZDHHC1, TPBG, CD81, RAB6A, CMTM3, FOSB, RAB7A, MLPH, RNF138, JAG1, LPCAT4, SCD, MICA, NPC1, CPEB2, SMIM1, HNRNPK, TNFRSF14, RPP25, EMD, CRACR2B, RAB5A, MSX1, ODC1, DUSP4, IER2, RAC2, TSC22D1, NAB1, CACNB3, STX10, RELA, ATP6V1C2, SEMA3B, CCNL2, REM2, CPNE7, WDR83OS, EHD1, GAMT, CPSF6, PROC, TP53INP2, STEAP2, TRIM31, RAB2B, BROX, LOC102724594, ZYX, DPYSL2, TMEM238, ZNRD2, RPL28, PPP1CB, DNAJB6, PRSS22, TBC1D22B, LURAP1L, PRRC1, DUOXA1, PICALM, MUC4, SLC2A6, MFGE8, PPP1R2, RND1, A4GALT, SEMA4A, CSRNP1, RBPMS, DENND3, ZNF358, HMG20B, NPIPB5, BNIP5, DUSP5, IDH3G, ARF1, C20orf96, MAP1B, CBLC, BBC3, PTP4A2, ARID4B, OXSR1, NAMPT, FNBP4, CELF2, GATA4, ALDOA, SLC25A40, FUT1, KLF6, CSNK2B, PRKD3, SDCBP2, ZSWIM6, MYO1B, GNB2, SPOCD1, FEM1C, IKZF5, BCKDK, ARK2N, SMIM3, PABPN1, TMEM74B, CA9, CAB39, VDAC1, SGSM3, EPOR, TCIM, PPP1R35, TGFB1, GALNT1, JMJD6, TIMP1, CDYL2, GPS1, SUMO4, PSAPL1, DENND6A, MT-ATP6, YTHDF3, RANBP9, MBD6, H1-3, PIM1, TERT, NFKBID, NPAS2, MMP25, LMO7, AP4M1, PNN, NOCT, RREB1, NDEL1, SEC61A1, CCSER2, FA2H, RRAGD, TBX3, YWHAG, RRBP1, DUOX2, CD2AP, THBS1, TBL1XR1, BIK, TRIM29, ATP5F1D, SENP5, RAB12, CNOT9, BCL2L1, ZMAT3, UBOX5, PLEKHH2, CLIC3, MAN1A1, CDC42EP5, FGFBP1, MOGAT3, TRAF1, SELENOW, CSTB, NPC1L1, KLF5, H2BC9, TBX6, MTPN, ARMCX3, CEBPD, BCOR, DEK, PAK2, NCCRP1, CTSD, ARMH1, C2CD4A, ARTN, CCDC33, CD70, DDAH2, ARL8A, TMEM178A, FAM89B, RNF215, PTPN12, NPDC1, ELOVL5, COTL1, SDCBP, PNCK, CBFB, PAK4, RBM14-RBM4, YJU2, UPK3A, PTBP2, THBD, ING1, TMEM120B, ARL4C, SLCO1B3, LRIG2, TNFRSF1A, NOXA1, ZMYM6, JUNB, TBC1D15, RHPN1
Column: ppat.1008851.s008.xlsx-up_expec_sig_0_05-GeneSymbol

Genes (63): RIPK2, NUB1, CX3CL1, NFKBIA, PELI1, BAIAP2L2, BIRC3, ZNF217, DUSP5, JUNB, PPDPF, TNF, ERRFI1, SERTAD2, HILPDA, G0S2, BCL3, AREG, SDC4, CXCL2, YOD1, BBC3, ATF3, TRIP10, MAFF, TNFAIP3, POLR1H, NFKBID, CHAC1, CEBPD, IER3, BNIP5, RALY, PLAU, IRAK2, SDCBP, RND1, CYP1A1, IRF1, CTSD, HSPA1B, NEURL3, TMPRSS2, NFKBIE, PML, CLDN12, CCL20, ZC3H12A, NCCRP1, UBE2B, EREG, TIPARP, RAB5A, NAMPT, DUOXA1, CDC42EP2, RHOV, LDAF1, IL1A, PIM1, RNF39, HSPA1A, PNRC1
Column: ppat.1008851.s008.xlsx-UP_expec_genes_overlap-Common_to_all

Genes (66): BCL6, SECTM1, PMP22, TUFT1, ETV6, HS3ST1, TOX3, PATL1, ALCAM, C17orf67, ZFP36L1, JUN, FBXO32, PLAUR, PRDM1, HIF1A, ATP1B1, HMGB2, MRPS6, PABPN1, PDLIM4, ZFP36, DRC10, TBC1D10A, PLK3, RAB9A, HES4, MYZAP, ZBTB25, PCBP2, CSNK2B, CBX4, SCAND1, PTPN12, MAX, LHFPL2, PIM3, MXD1, PHLDA1, ARL5B, RAC1, NFE2L2, DDX39A, TNFSF9, CBLC, RRAD, GRB7, EDN2, NEDD4L, PARD6B, SLC25A25, DGKE, WEE1, R3HDM4, UBXN1, FOXO1, MAP1LC3B, PPP1R15A, TPRA1, RPP25, RANBP9, ADM, NECTIN4, NINJ1, NICOL1, TRIM15
Column: ppat.1008851.s008.xlsx-UP_expec_genes_overlap-Common_to_Duodenum_Jejunum_and_Colon

Genes (23): PTBP3, HMGCS1, IDI1, PPP1CB, MT-CO2, MSMO1, TPD52, MT-CO3, CCL2, PRRC1, BHLHE40, CDC50A, INO80C, REL, PCK1, STARD4, CLIC3, ELOVL5, TSC22D3, MTPN, BNIP3L, LMO7, ANP32E
Column: ppat.1008851.s008.xlsx-UP_expec_genes_overlap-Common_to_Jejunum_Ileum_and_Colon

Genes (19): C2CD4A, CSF2, ARRDC3, CXCL3, NFKB2, NFKB1, CXCL8, PMAIP1, TNIP1, C2CD4B, IL17C, CDV3, NOCT, CXCL1, SOD2, GLUL, SAV1, ICAM1, MAP3K8
Column: ppat.1008851.s008.xlsx-UP_expec_genes_overlap-Common_to_Duodenum_and_Jejunum_and_Ileum

Genes (22): ST3GAL4, DNAJB6, CLK1, CSF1, ABHD3, DDIT4, KIAA1217, ARL4C, SLC44A4, HNRNPDL, IRF7, TIMP1, ARTN, HDGFL2, SRSF2, AUP1, RAB12, WTAP, ZFC3H1, FAM50A, FXYD5, SPIN4
Column: ppat.1008851.s008.xlsx-UP_expec_genes_overlap-Common_to_Duodenum_and_Colon

Paper: PMC7553275 (part 1 of 8)
